Paper: PMC12681265 (part 5 of 6)
Gene lists read by software from the paper's tables and supplementary files (Rummagene). Names were converted to human gene symbols, whatever the organism studied; row order is not kept.

Column: additional_file_7_(study_overlap)_ddaf160.xlsx-Overlap_autosomes_Up_Down-Unnamed_14
Genes (23): ACTA2, ALG9, ARG2, CCM2, DIRAS3, ETS1, GARS1, GGT7, IFT46, IL18, IL6, NNMT, NRGN, PDLIM1, PPP1R14C, RAB6A, RAB6B, RASIP1, RGS10, ROBO3, SDHD, SLC43A1, ZNF880

Column: additional_file_7_(study_overlap)_ddaf160.xlsx-Overlap_autosomes_Up_Down-Unnamed_15
Genes (19): DPYSL3, EZR, FDX1, FRMD4A, FRY, H1-0, IFITM1, ITGB8, LGR4, MACC1, NIBAN1, NIBAN2, PLAAT3, RDX, RIPOR2, SERPINB1, SOX13, SYTL3, ZNF626

Column: additional_file_7_(study_overlap)_ddaf160.xlsx-Overlap_autosomes_Up_Down-Unnamed_16
Genes (52): ADAM12, ADAMTS12, ALDH1A3, ATL3, ATM, BMPER, BUD13, CACNG8, CAMK4, CCDC82, CEP164, CHEK1, CLMP, COL13A1, COL18A1, COL6A3, EHBP1L1, FIGNL1, FKBP14, FKBP9, G0S2, HHIP, HS3ST1, HTRA1, KMT2A, LAMA4, LTO1, LYPD1, MSANTD2, MYEF2, NCAPD3, NPTX1, NRIP3, NT5C3A, PAPPA, PCDHB2, PCOLCE2, PLCB3, POGLUT3, PPP6R3, PTX3, SERPINB2, STC2, SUN1, TGFA, THSD4, TMEM200A, TMEM51, TOR4A, TP73, TRIB2, YAP1

Column: additional_file_7_(study_overlap)_ddaf160.xlsx-Overlap_autosomes_Up_Down-Unnamed_17
Genes (25): ABLIM3, AGAP6, ANXA5, ATF5, C21orf58, CEBPG, FAM3C, FAM43A, FXYD5, GTPBP2, HAUS5, IFI16, IFRD1, LNPK, MAP3K5, MFAP3L, PILRB, PLAT, PTPN14, RAP1GAP2, SPPL2A, TFPI2, TGFBR2, TSC22D1, TSLP

Column: additional_file_7_(study_overlap)_ddaf160.xlsx-Overlap_autosomes_Up_Down-Unnamed_18
Genes (256): ABCG1, ACADVL, ADA, AHR, AICDA, ALDH1L1, ANKRD30A, ANXA2, ANXA4, AOAH, AOC1, AP1G2, APELA, APOL1, ARHGEF10L, ARHGEF28, ASAH1, ATP6V1G1, BACE2, BASP1, BBOX1, BDKRB2, BMP7, BST2, C1orf21, CAP2, CAPN2, CASKIN2, CCDC169-SOHLH2, CCNA1, CCR7, CD83, CD93, CDC14B, CDH1, CDHR1, CDK19, CFAP57, CHN2, CKAP4, CLECL1, CLINT1, CNN3, COL28A1, COL4A3, CPA4, CPNE1, CPNE4, CREB3L3, CSTB, CTSC, CTSD, CTSE, CYB561A3, CYP1A1, CYS1, CYSLTR2, CYTIP, DCAF4L2, DDX60, DDX60L, DEPTOR, DGKB, DHRS2, DNAAF9, DNAH9, DTX1, DTX3L, DTX4, DUSP5, EFNA5, EIF2S3B, EML1, EPB41L1, EPHA4, ESPN, ETV6, EYA2, F5, FHL2, FUCA1, GADD45A, GALM, GALNT10, GALNT2, GBP1, GCNT3, GLIS3, GMPR, GNG12, GOLM1, GPR15LG, GPRC5C, GRAMD2B, GSN, HCK, HES2, HGSNAT, HHLA2, HIP1R, HNRNPLL, HOMER3, IFI6, IFIT1, IFIT2, IFIT3, IGL, IL1R1, IL1R2, IL23R, INPP5F, IPCEF1, ISG15, ISG20, ITGA1, ITM2B, ITM2C, JAK1, JCHAIN, KDM5B, KRAS, KRT17, KRT18, LAMA1, LDLRAD4, LHCGR, LLGL2, LRP1, LZTFL1, MACROD2, MAML3, MBD2, MDK, MGST1, MMP7, MPEG1, MVP, MX1, MYH10, MYL12B, MYO10, MYO1B, MYO5B, MYOF, NHSL3, NT5E, OAS1, OAS2, OAS3, OASL, OR51B4, OR51B5, PALLD, PAPLN, PARM1, PARP9, PBX3, PDE4B, PGGHG, PLA1A, PLAC8, PLEKHG3, PLIN2, PLXNB1, PRDM1, PREX2, PRLR, PSAP, PTK7, PTPRF, PTPRJ, PTPRM, PTPRN2, RAB38, RABGAP1L, RAPGEF4, RASSF6, RB1, RCBTB2, RGS9, RHEX, RNF170, RORA, ROS1, S1PR1, SALL4, SCARB2, SCIN, SELENOP, SELL, SEMA6A, SERPINB9, SESN3, SGMS1, SGMS2, SH3BP5, SHANK2, SIRAL2, SLC25A21, SLC25A29, SLC2A5, SLC44A5, SLC9A2, SLC9A9, SMAD3, SMARCA2, SMOX, SNAP91, SNRPN, SNTB1, SNURF, SOHLH2, SORBS2, SORBS3, SOX18, SP100, SP110, ST6GALNAC2, STAT1, STX7, SULF2, TANK, TCFL5, TEX19, TFF2, TGFBI, TMEM120A, TMEM131, TMEM132A, TMEM213, TMEM37, TMSB10, TNFAIP2, TNFRSF17, TNFSF15, TNFSF4, TRANK1, TRIB1, TRIM22, TRIM29, TSHZ2, TSPYL5, TUBA3C, TUBB4A, TYMP, UNC5C, VANGL2, VIL1, VIM, VPS37B, WDFY1, WHRN, XAF1, ZC3H12C, ZNF385A, ZNF608

Column: additional_file_7_(study_overlap)_ddaf160.xlsx-Overlap_autosomes_Up_Down-Unnamed_19
Genes (414): A2M, ABCA5, ABLIM1, ABTB2, ACCS, ACE, ACRBP, ACSM3, ACTMAP, ADGRV1, ADRB2, AFAP1, AGMO, AHI1, AIG1, AIM2, AK9, AKAP19, AKNA, AKR1A1, AMN1, ANAPC16, ANKRD44, APIP, AREG, ARHGAP18, ARHGAP25, ARHGAP26, ARHGEF25, ARPC4-TTLL3, ARRDC4, ASB15, ASCC1, ASIC3, ASS1, ASXL1, ATG2B, ATOSA, ATP2A3, ATP5F1D, ATP5ME, ATP5MF, ATP5MF-PTCD1, ATP9A, ATPAF1, BBOF1, BCAT1, BEND7, BEST1, BET1, BMP10, BRICD5, BRSK1, BTBD1, C4orf33, CA11, CA13, CALCOCO1, CALCOCO2, CAMK2N1, CAMLG, CAMTA2, CAPN11, CAPNS2, CARS1, CATSPER1, CCDC163, CCDC17, CCDC28A, CCNDBP1, CCPG1, CCR4, CD163L1, CD22, CD52, CDRT4, CFAP161, CHCHD3, CIAO2A, CIB2, CLCN6, CLEC2B, CMKLR1, CMTR1, CNN1, COMMD3, COX5A, COX6B1, COXFA4, COXFA4L2, CPT1B, CSRP1, CTR9, CYP2R1, DAP, DCSTAMP, DCTN2, DCTN6, DENND6B, DEUP1, DLX2, DMBX1, DNAJB9, DNALI1, DOCK8, DPH6, DPPA4, DTNA, EAF2, ECE1, EFCAB8, EGFLAM, EHD3, EID1, EIF1B, EIF4EBP3, ELOVL7, ENTPD3, EPHX2, ERCC1, ERICH2, ERV3-1-ZNF117, ETFDH, EVC2, EXOC3L4, EXOC6, F2RL2, FAM107B, FAM193B, FAM229A, FAM241A, FBXL13, FBXO32, FHIT, FILIP1L, FOXH1, FPGT, FUT1, GABRA2, GALK2, GCAT, GDAP1L1, GDPD4, GDPD5, GFAP, GFY, GGACT, GIMAP6, GIPC3, GIPR, GOLM2, GOT1, GRAP2, GRHL1, GRIK1, GSKIP, GSTZ1, GTPBP10, GULP1, H2AC12, HAMP, HAX1, HDGFL3, HEBP2, HEY1, HEY2, HFM1, HID1, HIVEP3, HSPA6, HSPB3, IFT172, IL16, IL20RB, IL23A, IMMP2L, ING3, INHBE, INO80C, INPP5B, INPP5J, ITPKA, IVD, IZUMO1, JHY, JMJD7-PLA2G4B, KCND2, KCNT2, KIAA0513, KIAA1328, KIF5A, KLC4, KRIT1, KRT79, LAT2, LCAT, LMO2, LMOD1, LOC102724737, LOC112267992, LONP1, LPCAT2, LRP3, LRRC39, LRRC71, LSM8, LYPLAL1, MAG, MAGI1, MAMDC4, MAN2C1, MAP2K5, MAPDA, MBD6, MCEMP1, MEF2B, MICAL1, MICAL2, MICOS10, MLXIP, MMP19, MORF4L1, MPC1, MPP7, MSS51, MT2A, MUTYH, MYL6B, MYLK, MYO1D, MYO3B, MYOM1, NDUFA5, NDUFS7, NOL3, NOP53, NOTUM, NR3C1, NR5A2, NUPR1, NXPH4, ODAD4, OR2AT4, OSBPL5, PABPC1L, PAFAH2, PBX1, PDCD2, PDE8A, PEX12, PHC1, PHF10, PHF21A, PHGDH, PIERCE2, PINK1, PIP4P2, PITX2, PLA2G4B, PLEKHA5, PLEKHG2, POLD4, PPFIBP1, PPIP5K1, PPM1N, PPP1R35, PPP2R3C, PPP2R5B, PPP3CB, PRKCZ, PRSS16, PSAT1, PTK2B, PTPN12, PTPRCAP, PTPRH, PYROXD1, R3HDM4, RAB27A, RAB7B, RBCK1, RD3L, RFPL4B, RGS3, RINT1, RIOK3, RIPK2, RIPOR3, RMP24, RNF138, RNF207, RNF43, RNFT2, RPL11, RPL14, RPL22, RPL4, RPS12, RPS8, RSL24D1, RTN4, RUNX1T1, RUSF1, S100P, SAP25, SCAND3, SCART1, SCN7A, SCRN3, SCX, SDHAF3, SDHB, SEC11A, SEC31B, SEM1, SERF2, SERHL2, SGCG, SH3BGR, SH3GL3, SH3TC1, SKAP2, SLC22A5, SLC24A2, SLC25A16, SLC30A10, SLC35E2B, SLC44A1, SLC6A9, SLC9A8, SLCO2B1, SMIM38, SMYD3, SNTA1, SOX5, SP6, SPACA6, SPAG6, SPATA13, SRI, SRP14, STC1, STX12, STX5, STXBP2, SUCLG1, SYF2, SYNPO2L, SYTL1, SZT2, TBC1D32, TBC1D7, TBC1D7-LOC100130357, TBC1D8, TCEA1, TCP11L2, TECPR1, TES, THAP5, TM6SF1, TMEM225B, TMEM59, TMEM80, TMEM88, TMTC2, TNFRSF6B, TNNI3, TP53I11, TPT1, TRAM1, TRAPPC8, TRB, TRIB3, TRNAU1AP, TRPM4, TSEN15, TTC7B, TTLL3, TTLL7, TTN, TVP23C-CDRT4, U2AF1L4, UBASH3B, UBE2Q2, UPK3BL1, UQCRB, UQCRH, UQCRHL, UROD, USF2, USP20, USP3, USP35, VAT1L, VEGFA, VEPH1, VLDLR, VMA22, WARS1, WIPI1, YARS1, YJU2B, ZFAND1, ZFP69, ZMYND10, ZNF117, ZNF181, ZNF277, ZNF397, ZNF438, ZNF655, ZNF662, ZSCAN21, ZSCAN30

Column: additional_file_7_(study_overlap)_ddaf160.xlsx-Overlap_autosomes_Up_Down-Unnamed_20
Genes (507): AASS, ABCA3, ABLIM2, ACAD8, ACAT1, ACOXL, ACSL5, ACSS1, ACY3, ADAM8, ADAMTS9, ADAMTSL1, ADAMTSL3, ADAP2, ADCY1, ADD2, AFDN, AHRR, AIF1L, AKR1B1, ALDH1L2, ALDH3A1, AMOTL1, ANAPC15, ANKRD1, ANKRD18B, ANKRD33B, ANKRD49, ANO1, ANXA11, ANXA6, AP5Z1, APLP2, APOBEC3G, ARAP1, ARCN1, ARHGAP40, ARHGEF12, ARHGEF17, ARL9, ARRDC1, ARVCF, ASRGL1, ATP2C2, ATP5MG, ATP6V0E2, B3GAT3, B3GNT7, BACE1, BAD, BAHCC1, BATF2, BCL2L1, BCL9L, BIRC3, BLVRA, BSCL2, BSG, BSPRY, BST1, BTG2, C11orf52, C11orf71, C11orf86, C1GALT1, C2CD2L, CADM3, CADPS2, CALR, CAMK2B, CAPN1, CARD11, CBL, CBS, CCDC126, CCDC152, CCDC85A, CCND1, CCND2, CCZ1B, CD70, CD74, CDC42EP2, CDH11, CDK13, CDKN1A, CDON, CFH, CGN, CHAC1, CHLSN, CHST12, CHST6, CIITA, CKB, CLDN1, CLPB, CLU, CMPK2, COA1, COBL, COL6A2, COMMD5, CORO1B, CPLX1, CPPED1, CPVL, CRACR2B, CRISPLD1, CRISPLD2, CSF3, CST3, CTBS, CTTN, CUL5, CUL9, CWC15, CWF19L2, CXCL5, CXCR2, CYFIP2, CYP2E1, CYP4V2, DAGLB, DBNDD1, DBNL, DCPS, DDAH1, DDR2, DDX6, DKK3, DPF2, DPP3, DPP4, DPY19L2, DPYSL2, DPYSL4, DRC11, DSCAM, EDIL3, EEF1A2, EFEMP2, EFHD1, EHD1, EI24, EIF2AK1, EMX1, EPDR1, EPHA5, EPHX1, ERICH5, FADD, FADS2, FADS3, FAM220A, FAM89B, FBLN1, FBLN7, FBXL18, FCHSD2, FEZ1, FKBP2, FMNL1, FN3K, FOXF2, FOXRED1, FOXRED2, FRMD3, FST, FSTL1, FUCA2, FUT2, FUT3, FYRD1, GAL3ST4, GALC, GALNT5, GAMT, GANAB, GATA2, GDF15, GET4, GGT1, GGT5, GLIS1, GNA12, GNG11, GOLGA7B, GPC1, GPR37, GPX3, GRB10, GRHL3, GSDME, GUCY1B1, H2AZ2, H2BC12, HCLS1, HECW2, HEPHL1, HERPUD2, HES7, HFE, HIBADH, HMBS, HOXB7, HOXB9, HTATIP2, IGF2BP3, IGFBP2, IGFBP4, IGFBP7, IGFL1, IGFN1, IGHMBP2, IL32, IL7, INHBA, INTS1, INTS15, INTS5, IRAK3, ISYNA1, KAT5, KATNAL2, KBTBD2, KDELR2, KLHL7, KLK10, KRT8, KRTCAP3, KSR1, LAMP3, LAMTOR1, LAYN, LIMCH1, LMX1B, LOC114841035, LOC728392, LOXL2, LRIG1, LRP5, LRPAP1, LRRC7, LSR, LUM, LYNX1, MAB21L4, MAD1L1, MAL2, MAN1A1, MAP2K3, MAP3K11, MAP6, MARCHF4, MARCO, MARK2, MCAM, MED17, MEF2C, MEGF6, MESP1, MFNG, MGARP, MIOS, MMP1, MMP15, MMP25, MPLKIP, MPZL3, MRM2, MRPL32, MRPS24, MTA2, MUS81, MX2, NAAA, NACAD, NADSYN1, NCOA5, NDUFS8, NDUFV1, NECTIN2, NFKBIE, NFRKB, NGFR, NID2, NKAPD1, NKX3-1, NLRP3, NLRX1, NPAT, NPDC1, NPNT, NR2F1, NRP2, NUDCD3, NUDT22, NUDT8, NUMA1, NUP210, OAF, OCLN, OGDH, OSBPL3, OTUB1, OXTR, P2RY6, P3H2, P3H3, PACS1, PACSIN1, PAFAH1B2, PANX1, PCDHB16, PCNX3, PCSK7, PCSK9, PDE1C, PDE4A, PDGFA, PDGFB, PDGFRA, PDGFRB, PDLIM2, PGAP4, PGF, PHLDB1, PITPNM1, PLAAT4, PLBD1, PLEC, PLEKHA6, PLSCR4, PMS2, PNMA2, PODXL, PPIA, PPME1, PPP2R1B, PPP2R2C, PRKAR1B, PRKCD, PRRT3, PSMA2, PSTPIP1, PUS3, PXDN, RAB17, RAB1B, RAB3IP, RAB43, RAC1, RALA, RALGPS1, RAMP1, RASGRP2, RASL11A, RBM14-RBM4, RBM4, RBM7, RCN3, REEP2, RELA, RETREG1, REXO2, RIPK4, RNASEH2C, RNF121, RNF150, RNF180, RNF214, RNF216, RNF26, ROR2, RPS6KA2, RPUSD4, RTN3, SART1, SATB2, SCN9A, SCRN1, SCYL1, SDR16C5, SECTM1, SEPTIN7, SIAE, SIGIRR, SIK2, SIK3, SIM2, SIPA1, SIRAL1, SIX1, SLC12A7, SLC15A3, SLC25A4, SLC27A2, SLC2A3, SLC2A8, SLC35F2, SLC37A2, SLC45A4, SLC48A1, SLC4A11, SLC52A3, SLC7A2, SLCO4A1, SLFN11, SLFN13, SMIM10L3, SMIM24, SNX15, SNX19, SNX8, SORL1, SRPRA, SRSF8, ST14, ST3GAL4, STARD10, STK40, STOM, STT3A, STXBP6, SVEP1, SYT12, SYVN1, TAX1BP1, TBCEL, TBCEL-TECTA, TENT5B, TESMIN, TFAP2C, TGM2, THEM6, THY1, THYN1, TINAGL1, TIRAP, TM7SF2, TMED4, TMEM125, TMEM204, TMEM218, TMEM229B, TMEM25, TNFRSF9, TNIP3, TNRC18, TNS3, TOP6BL, TPCN2, TRA2A, TRIML2, TRPM3, TSPAN18, TST, TTC12, TTYH3, TUBA1A, TUBB2B, UBA7, UBE4A, UBTD1, UBXN1, UCHL1, UNC93B1, UPP1, URGCP, URGCP-MRPS24, USP28, UST, VCAM1, VPS26B, VPS41, VPS51, WIPF3, WNT5B, WNT6, WNT7B, WT1, WTIP, YKT6, ZDHHC11B, ZDHHC4, ZFAND2A, ZFHX3, ZFYVE28, ZIK1, ZMIZ2, ZNF202, ZNF239, ZNF300, ZNF316, ZNF429, ZNF433, ZNF488, ZNF563, ZNF569, ZNF570, ZNF677, ZNF793, ZNF804A, ZNHIT2, ZNHIT6, ZPR1

Column: additional_file_7_(study_overlap)_ddaf160.xlsx-Overlap_autosomes_Up_Down-Unnamed_21
Genes (1316): AADAT, AAK1, ABCA13, ABCE1, ABCG2, ABHD13, ABHD2, ABI3BP, ACAP2, ACAP3, ACBD7, ACER3, ACIN1, ACTL6A, ACVR1, ACYP1, ADAM19, ADAM23, ADAMTS1, ADAMTS6, ADAT2, ADGRA3, ADGRF4, ADGRG6, ADGRL4, ADPGK, ADTRP, AFG2A, AFP, AGAP9, AHCTF1, AIMP2, AIRIM, AKAP1, AKAP11, AKAP12, AKAP13, AKAP8L, AKAP9, AKR1B10, AKR1C3, ALG10, ALG10B, ALMS1, ALYREF, AMD1, AMDHD2, AMMECR1L, ANAPC5, ANGPT1, ANGPTL4, ANKH, ANKHD1, ANKRD10, ANKRD11, ANKRD18A, ANKRD50, ANKRD52, ANKRD9, ANLN, ANP32E, ANTXR2, ANXA10, AP3M2, APCDD1L, ARFRP1, ARGLU1, ARHGAP19, ARHGAP21, ARHGAP24, ARHGAP29, ARHGAP33, ARHGDIB, ARID1A, ARL6IP1, ARMC8, ARPC5, ARPC5L, ARSK, ASCC3, ASH1L, ASPH, ASPM, ATAD3A, ATAD3B, ATAD5, ATG12, ATL2, ATP1B3, ATP2C1, ATR, ATRIP, ATXN1L, ATXN7L3B, AUP1, AURKA, AURKB, AUTS2, AZIN1, B3GLCT, B3GNT5, B4GALNT1, B4GALT2, B4GALT4, BAG2, BAK1, BAZ1A, BAZ1B, BBS5, BCL2, BCL2L2, BCL2L2-PABPN1, BICD2, BIRC2, BIRC5, BLM, BLMH, BLTP3B, BMAL2, BMP1, BMP2, BMPR1B, BOD1L1, BORA, BPGM, BPNT2, BRCA1, BRCA2, BRI3BP, BRIP1, BRIX1, BTAF1, BTD, BTN2A1, BUB1, BUB1B, BUB3, C11orf24, C11orf91, C12orf75, C18orf54, C1QTNF2, C4orf46, C5orf15, C5orf24, C5orf34, C6orf141, C9orf40, CAD, CALML4, CALU, CAMK2G, CANT1, CAPRIN2, CASP6, CAV2, CAVIN2, CBX1, CCAR1, CCDC127, CCDC138, CCDC14, CCDC15, CCDC150, CCDC18, CCDC190, CCDC34, CCDC57, CCDC77, CCDC88A, CCN3, CCNA2, CCNB1, CCNB2, CCNF, CCNL1, CCNL2, CCP110, CD276, CD46, CD58, CD59, CD82, CDADC1, CDAN1, CDC20, CDC23, CDC25B, CDC25C, CDC27, CDC42EP4, CDC45, CDC50A, CDC7, CDCA2, CDCA3, CDCA4, CDCA5, CDCA8, CDH13, CDH2, CDH6, CDK1, CDK12, CDK17, CDK2, CDK5RAP2, CDK6, CDKN2C, CDKN2D, CDYL2, CENPA, CENPE, CENPF, CENPH, CENPK, CENPL, CENPN, CENPO, CENPP, CENPT, CENPU, CEP120, CEP128, CEP131, CEP135, CEP152, CEP170B, CEP192, CEP250, CEP290, CEP295, CEP350, CEP43, CEP44, CEP55, CEP57L1, CEP78, CEP85, CEP97, CFAP298, CHAF1A, CHEK2, CHRNA5, CHSY1, CHTF18, CHUK, CIART, CIP2A, CIT, CKAP2, CKAP2L, CKAP5, CKLF, CKLF-CMTM1, CKS1B, CKS2, CLASRP, CLDN11, CLDND1, CLIP1, CLK1, CLSPN, CMC2, CNIH2, CNTNAP3, CNTNAP3B, CNTRL, CNTROB, COA7, COBLL1, COL12A1, COL17A1, COL27A1, COL3A1, COL4A1, COL5A2, COL7A1, COLGALT1, COMMD2, CPAP, CPE, CPOX, CPT1A, CPZ, CREB3L2, CRIP2, CRLF1, CRY2, CRYZ, CSE1L, CSGALNACT2, CSRNP2, CTDSPL2, CTPS1, CTSL, CUTC, CYP26B1, CYREN, CYTH2, DARS2, DAZAP1, DBF4B, DCAF16, DCBLD2, DCK, DCLRE1A, DCLRE1B, DCN, DCP2, DCUN1D4, DDIAS, DDX11, DDX21, DDX39A, DDX5, DDX55, DEGS1, DEPDC1, DEPDC1B, DGCR8, DHPS, DHRS9, DHX15, DHX29, DHX34, DHX9, DIAPH3, DICER1, DISP1, DLGAP5, DLX1, DMTF1, DNA2, DNAJC1, DNAJC2, DNAJC24, DNAJC9, DNMBP, DNMT1, DOCK4, DOCK7, DOLPP1, DONSON, DPH3, DPH7, DPP9, DPY19L4, DSCC1, DSG2, DSP, DST, DUSP12, DUSP4, DUSP6, DVL1, DYNC2H1, DYNC2I2, DYRK2, DZIP1, E2F1, E2F7, ECI2, ECT2, EDEM3, EDNRA, EDRF1, EED, EEF1AKMT2, EEIG2, EFNB2, EIF4A3, EIF4G2, EIF5, EIF5A2, ELOA, ELOVL6, ELP1, EME1, EMP1, ENC1, ENOPH1, ENTR1, EP400, EPHB1, EPN2, EPOR, EPS8, ERCC3, ERI2, ERLEC1, ERLIN1, ESM1, ESPL1, ESRRA, ETV1, ETV4, ETV5, EVI2B, EXOSC10, EXOSC6, EXOSC8, EXTL2, EXTL3, EZH2, FAM110A, FAM111A, FAM13B, FAM168B, FAM171A1, FAM174C, FAM216A, FAM227A, FANCA, FANCC, FANCD2, FANCG, FANCI, FANCL, FANCM, FAR1, FARSB, FAS, FBXO30, FBXO43, FBXO45, FEM1C, FER, FERRY3, FEZ2, FGF1, FIRRM, FJX1, FKBP11, FKRP, FMNL2, FOXC2, FOXL1, FTSJ3, FUBP1, FUT8, FZD6, FZD8, FZR1, G2E3, GABPB1, GABRB1, GAS2L1, GAS2L3, GCKR, GCLM, GCNT1, GDF11, GEMIN5, GEMIN6, GEN1, GFOD2, GGCT, GIGYF1, GINM1, GINS1, GJC1, GLMN, GMNN, GNB3, GNB4, GNG2, GNL3, GNPDA2, GOLGA8B, GOLIM4, GPAM, GPAT4, GPC6, GPR161, GPR3, GPSM2, GPX8, GRK5, GSPT1, GSR, GSTCD, GTSE1, H2AX, H2AZ1, HAS2, HAS3, HAT1, HAUS2, HAUS3, HAUS4, HAUS6, HAUS8, HEATR1, HECTD4, HEMK2, HERC1, HERC3, HES1, HIC2, HIF1A, HIPK1, HIPK2, HJURP, HLTF, HMCN1, HMGA2, HMGXB4, HMMR, HMOX1, HNRNPAB, HNRNPH3, HP1BP3, HRCT1, HRH1, HSPA13, HSPA14, HSPH1, HTRA3, HUS1, HYAL2, HYCC1, ICMT, ID1, IFI44L, IFNGR1, IFRD2, IGF2R, IGFBP1, IKBIP, IL18BP, IL1RAP, IL4R, ILF3, IMPA1, INCENP, INTS8, IPO11, IQCB1, IQCC, IQGAP3, ISM1, ITGA2, ITGA4, ITGA5, ITGA6, ITGAV, ITGB3, ITGB3BP, ITPR3, JADE2, JAG1, JAK2, JPT1, JPT2, JRK, JRKL, KAT2B, KATNAL1, KATNBL1, KCNC4, KCNJ2, KCNQ5, KCTD1, KCTD12, KCTD9, KHDC4, KIAA0586, KIAA0753, KIAA1217, KIAA1549, KIAA1549L, KIF11, KIF14, KIF18A, KIF18B, KIF20A, KIF20B, KIF22, KIF23, KIF24, KIF2C, KIF4B, KIF5B, KIRREL1, KITLG, KLC1, KLC2, KLF6, KLHL17, KLHL2, KLHL42, KMT2B, KMT2D, KMT5A, KNL1, KNOP1, KNSTRN, KNTC1, KPNA2, KPNB1, KRI1, KRR1, KRT15, LAMB3, LAMC2, LARP1, LATS1, LEMD2, LEMD3, LHFPL6, LIFR, LIN54, LIN9, LIPG, LMBRD2, LMF2, LMLN, LMNB1, LMNB2, LMTK2, LOC122539214, LOX, LRFN4, LRP12, LRP4, LRP8, LRR1, LRRC45, LRRC58, LRRC8C, LRRFIP1, LRRFIP2, LRRIQ1, LRWD1, LSG1, LSM11, LSM5, LTBP1, LYAR, LYRM7, MACIR, MAD2L1, MAFG, MAK16, MANEAL, MAP3K6, MAP4K4, MAPK6, MAPK8IP3, MARCHF7, MAST2, MASTL, MAT2A, MAZ, MBD4, MCL1, MCM10, MCM8, MCMBP, MCUB, MDFIC, MDGA2, MDN1, MECOM, MED13L, MELK, MET, METTL3, METTL4, MEX3A, MFAP3, MFSD11, MFSD2A, MGAT2, MGME1, MICOS10-NBL1, MIIP, MIS12, MIS18BP1, MKI67, MLLT11, MMD, MMP14, MMP16, MMS22L, MND1, MNS1, MOB1B, MOK, MPHOSPH9, MPP3, MPZL1, MRE11, MRPS25, MSL3B, MSRB3, MTBP, MTCL2, MTERF2, MTFR2, MTHFD2, MTMR11, MTMR6, MTOR, MTSS1, MTX3, MXD3, MYBBP1A, MYBL2, MYO5A, MYO7B, MYO9A, MYPN, MZT1, NAA15, NAA16, NAA40, NAE1, NAGK, NASP, NAV3, NBL1, NBPF14, NBPF15, NBPF8, NCAPD2, NCAPG, NCAPG2, NCAPH, NCAPH2, NCEH1, NCF2, NCKAP1, NCLN, NCOA7, NDC1, NDC80, NDST3, NECTIN1, NECTIN3, NEIL3, NEK1, NEK2, NEK7, NEMP1, NEMP2, NETO2, NEU3, NFATC2, NFATC2IP, NFATC3, NFE2L1, NFIA, NID1, NIF3L1, NIN, NKTR, NLGN1, NMNAT2, NOL11, NOP14, NOP2, NOP56, NOTCH1, NOTCH2, NPHP3, NPTN, NR1D2, NRF1, NRP1, NSD2, NSMCE4A, NSUN2, NSUN6, NT5DC3, NUCKS1, NUF2, NUFIP2, NUP107, NUP155, NUP188, NUP205, NUP214, NUP35, NUP43, NUP50, NUP58, NUP62, NUP85, NUP98, NUSAP1, NXF1, ODC1, ODF2, ODR4, OIP5, ORC1, ORC6, OSGEPL1, OSGIN1, OSMR, OSTC, OSTM1, OTUD3, OTULIN, P3H1, P3H4, PABPN1, PACC1, PARP2, PARP4, PARPBP, PBK, PBRM1, PCBD2, PCDH10, PCDH7, PCDH9, PCDHA1, PCDHA10, PCDHA11, PCDHA12, PCDHA13, PCDHA2, PCDHA3, PCDHA4, PCDHA5, PCDHA6, PCDHA7, PCDHA8, PCDHA9, PCDHAC1, PCDHAC2, PCF11, PCGF3, PCGF6, PCLAF, PCM1, PCNA, PCNT, PDCD11, PDCD5, PDE3A, PDIA5, PDSS1, PDZD8, PEAR1, PEG10, PER2, PER3, PFAS, PGAP1, PGBD1, PGM3, PHF19, PHF7, PHLDA1, PHTF2, PIF1, PIGL, PIMREG, PKD1, PKIA, PKMYT1, PLA2G4A, PLA2R1, PLAA, PLAUR, PLCH1, PLCXD2, PLEKHB2, PLEKHG4B, PLK1, PLK4, PLOD1, PLOD3, PLXNA1, PLXNA4, PMEPA1, PMP22, PNISR, PNMA1, PNN, PNP, POC1A, POC5, POFUT1, POGK, POGLUT1, POGLUT2, POLD1, POLD3, POLE, POLH, POLQ, POLR1A, POLR2B, POLR2D, POLR3G, POP1, POSTN, PPAT, PPIC, PPIL3, PPIP5K2, PPM1L, PPP2CB, PPP2R5C, PPP5C, PPRC1, PPTC7, PRC1, PRDM8, PRELID2, PRIM1, PRIMPOL, PRKD3, PRKDC, PRNP, PRPF3, PRPSAP1, PRR11, PRRC2C, PRSS53, PSMC3IP, PSMD11, PSMD14, PSME4, PTGFR, PTGS2, PTHLH, PTP4A1, PTPDC1, PTPN22, PTPRG, PTTG1, PUM2, PUS7, PXMP4, PXYLP1, QRICH2, QRSL1, QSER1, QSOX2, QTRT2, RAB23, RAB27B, RAB8A, RACGAP1, RAD1, RAD21, RAD23A, RAD51AP1, RAD51C, RAD54B, RAD54L, RALGAPA1, RALGAPB, RANBP17, RANBP2, RANBP6, RAP1GDS1, RASSF1, RBBP6, RBBP8, RBL1, RBM12B, RBM5, RBM8A, RCC1, RCN2, RECK, RECQL, REEP4, RELN, RELT, RESF1, RFC3, RFC4, RFWD3, RGMB, RGS12, RGS17, RGS2, RHEB, RHNO1, RIF1, RMDN3, RMI1, RNF34, ROBO1, RPA2, RPAP2, RPP30, RRM1, RRM2, RSRP1, RTEL1, RTTN, RUFY2, RUMY1, RUSC1, S100A10, S1PR3, SAC3D1, SACK1D, SACK1G, SACS, SAMD15, SAMD9L, SANBR, SAP130, SAPCD2, SASS6, SAXO6, SBSN, SCARA3, SCLT1, SDC1, SEC22C, SEC61A2, SELENOS, SEMA3A, SENP5, SERPINA3, SERPINH1, SESTD1, SETD2, SFPQ, SFR1, SGCE, SGO1, SGO2, SH2B3, SH3RF3, SHCBP1, SHOX2, SHPRH, SKA3, SLC16A14, SLC16A7, SLC19A1, SLC1A5, SLC20A1, SLC25A15, SLC25A30, SLC25A37, SLC27A4, SLC36A1, SLC37A3, SLC39A6, SLC39A8, SLC4A7, SLC5A6, SLC6A15, SLC71A2, SLC7A11, SLC7A6, SLC9A3, SLC9D1, SLCO1C1, SLF2, SLIT2, SLITRK5, SLK, SLTM, SMAD5, SMAGP, SMARCA4, SMC2, SMC3, SMC4, SMCHD1, SMG1, SMG8, SMIM12, SMIM13, SMIM3, SMTN, SNRNP200, SNTB2, SOAT1, SOCS4, SON, SOX11, SOX9, SPAG5, SPAG9, SPARC, SPATS2L, SPC24, SPDL1, SPEN, SPINDOC, SPOCK3, SPOUT1, SPRED1, SPRY4, SPRYD3, SPTBN1, SRGAP2, SRGN, SRRM2, SRRT, SRSF4, SRSF5, SRXN1, SS18, SS18L1, SSX2IP, STAG1, STAMBPL1, STARD9, STEAP1, STEAP1B, STIL, STIM2, STRIP1, STRN4, STX1A, STX2, SUGP2, SUN2, SUN3, SVIL, SYNE2, SYNJ2, TACC2, TACC3, TARDBP, TASOR2, TATDN2, TBC1D31, TCERG1, TCHP, TCOF1, TDG, TEDC1, TENT4A, TERT, TET3, TEX30, TFCP2, TFPI, TFRC, TGOLN2, THAP10, THBS1, THRB, TIA1, TICRR, TIGD1, TIGD7, TIMELESS, TIMM10, TIMM21, TIPE1, TIPIN, TLR6, TMED5, TMEM138, TMEM158, TMEM165, TMEM168, TMEM170A, TMEM181, TMEM185B, TMEM200B, TMEM209, TMEM259, TMEM33, TMEM38B, TMEM59L, TMEM87A, TMEM97, TMPO, TMTC3, TMX1, TNC, TNFRSF10B, TNFRSF10D, TNFRSF19, TNFSF9, TNPO1, TNPO2, TOMM5, TONSL, TOP2A, TOPBP1, TOR1AIP1, TOR1B, TPMT, TPR, TPRKB, TPX2, TRABD2A, TRAF2, TRAF5, TRAIP, TRIM7, TRIP13, TRMT13, TRMT61A, TROAP, TRPC3, TRRAP, TSHZ1, TSPAN3, TTC14, TTC17, TTC23L, TTF2, TTK, TTL, TTLL4, TUBA1C, TUBB4B, TUBD1, TUBG1, TUBGCP3, TUG1, TUSC3, TYMS, U2SURP, UBA2, UBA6, UBAP2, UBE2C, UBE2E3, UBE2O, UBE2S, UBE2T, UBE3C, UBR4, UBR5, UBTF, UGGT2, UGT8, UHRF1, UHRF2, ULBP2, ULK2, UMPS, UNKL, URB1, USP12, USP13, USP16, USP24, USP31, USP36, USP7, UTP20, UTRN, UXS1, VANGL1, VCPKMT, VIT, VMP1, VPS37A, VRK2, WDHD1, WDR53, WDR62, WDR75, WIPF1, WSB1, WWTR1, XPO1, XPO5, XRCC2, XRCC4, XXYLT1, YWHAH, ZBED4, ZBED5, ZBTB2, ZBTB26, ZBTB40, ZC2HC1A, ZDHHC14, ZDHHC6, ZFC3H1, ZFP62, ZFTA, ZFYVE27, ZGRF1, ZMYM1, ZMYND19, ZNF107, ZNF121, ZNF142, ZNF175, ZNF276, ZNF302, ZNF318, ZNF385D, ZNF431, ZNF469, ZNF500, ZNF532, ZNF562, ZNF587B, ZNF598, ZNF692, ZNF718, ZNF783, ZNF789, ZNF83, ZNF891, ZPLD1, ZSCAN12, ZWILCH, ZWINT, ZYG11A

Column: additional_file_7_(study_overlap)_ddaf160.xlsx-Overlap_autosomes_Up_Down-Upregulated_genes_1
Genes (183): A4GALT, ABLIM3, ACTA2, ADAM12, ADAMTS12, ADORA2B, AGAP6, AGPAT4, AHNAK, ALDH1A3, ALG9, ANK3, ANXA1, ANXA5, ARG2, ARSB, ATF5, ATL3, ATM, BMPER, BUD13, C21orf58, CACNG8, CALM2, CAMK4, CCDC82, CCM2, CCSAP, CD226, CD44, CDC42BPA, CDCA7, CEBPG, CEP164, CHEK1, CHST3, CLMP, COL13A1, COL18A1, COL1A1, COL6A3, DIRAS3, DPYSL3, EHBP1L1, EMP2, ENPP2, EPSTI1, ETS1, EZR, F2R, FAM3C, FAM43A, FAR2, FBN1, FDX1, FIGNL1, FKBP14, FKBP9, FN1, FNDC3B, FRMD4A, FRY, FXYD5, FYB1, G0S2, GARS1, GGT7, GPAT3, GTPBP2, H1-0, HAUS5, HBE1, HHIP, HS3ST1, HTRA1, IFI16, IFITM1, IFRD1, IFT46, IGFBP3, IL18, IL1B, IL6, IL6ST, ITGB8, KIFAP3, KMT2A, LAMA4, LAMB1, LAMC1, LGALS3, LGALS3BP, LGALS9, LGMN, LGR4, LHFPL2, LIMS1, LNPK, LPXN, LRRK2, LTK, LTO1, LYPD1, MACC1, MAP3K5, MFAP3L, MFGE8, MSANTD2, MYEF2, NAV1, NCAPD3, NFKBIZ, NIBAN1, NIBAN2, NNMT, NPTX1, NRGN, NRIP3, NT5C3A, OSBPL6, PAPPA, PCDHB2, PCOLCE2, PDE7A, PDLIM1, PERP, PILRB, PLAAT3, PLAT, PLCB3, PLXNA2, PMAIP1, POGLUT3, PPP1R14C, PPP6R3, PRRX1, PSTPIP2, PTPN14, PTX3, RAB6A, RAB6B, RAP1GAP2, RASIP1, RDX, RGS10, RIPOR2, ROBO3, SAMSN1, SDHD, SERPINB1, SERPINB2, SH3PXD2B, SLC22A23, SLC43A1, SLCO3A1, SOX13, SPPL2A, STC2, SULT1B1, SUN1, SYTL3, TFPI2, TGFA, TGFBR2, THSD4, TLR4, TMEM200A, TMEM51, TMX4, TNFRSF11A, TNFRSF21, TOR4A, TP73, TRIB2, TSC22D1, TSLP, TSPAN13, TYK2, VCAN, WNT5A, YAP1, ZNF626, ZNF880

Column: additional_file_7_(study_overlap)_ddaf160.xlsx-Overlap_autosomes_Up_Down-Unnamed_26
Genes (8): CD101, CTTNBP2NL, GALM, LRFN1, PNPO, PTPRB, SEMA6B, WNT10B

Column: additional_file_7_(study_overlap)_ddaf160.xlsx-Overlap_autosomes_Up_Down-Unnamed_29
Genes (39): AASS, ACSL3, AHCY, ARRB1, ASNS, BCHE, CCDC85A, COTL1, DARS1, DOCK2, EEF2, EIF3E, EIF3L, EIF4B, FADS2, FTH1, GSDME, HADHA, LDHB, MKNK2, MSMO1, NAP1L1, PABPC1, PHGDH, PLOD2, PTBP3, RPL27, RPL3, RPS6, RPSA2, SCD, SHMT2, SLC7A5, SQLE, SREBF2, SRSF3, TKT, YARS1, ZMIZ1

Column: additional_file_7_(study_overlap)_ddaf160.xlsx-Overlap_autosomes_Up_Down-Unnamed_30
Genes (31): ADAM22, ATP13A3, ATR, BRI3BP, CXCR4, DHX15, GFOD1, HK2, ITGB3, LCP1, LCP2, LDLR, LMNB1, MCM3, MCM4, MED1, NUCLEOLIN, NUFIP2, PARP1, PPP1R16B, PRKCH, PTPN6, RASSF5, RRP1B, SACS, SAMD5, SDC1, SUPT16H, TLR6, TRPV3, TSC22D1

Column: additional_file_7_(study_overlap)_ddaf160.xlsx-Overlap_autosomes_Up_Down-Unnamed_31
Genes (25): CASKIN2, CBX2, DCBLD1, DNAJC12, DYRK2, EED, EEIG2, FAM117A, FASN, FNDC10, FZD4, GPRIN1, GXYLT2, IL1R1, MAGI3, NEFH, NME4, NOTCH2, PALM, PALMD, PLCG2, SLC40A1, TCF4, WDR3, ZNF737

Column: additional_file_7_(study_overlap)_ddaf160.xlsx-Overlap_autosomes_Up_Down-Unnamed_33
Genes (40): ACKR3, ACTG1, AHCYL1, AOX1, APBB1, ARSI, AS3MT, ATP9A, BIN1, CADM1, CAT, CELSR2, CYRIA, DHX40, GALNT1, GBP1, HSPA2, KIF3C, KYAT3, MACROH2A2, MEST, MMP2, MOXD1, MSC, MTMR4, NBEA, PLCE1, RHOF, RPS3, RTN2, SCAMP5, SEC22B, SEMA4G, SLC16A3, SLC16A4, SNF8, SUPT4H1, TCF7, TLCD4, UCHL1

Column: additional_file_7_(study_overlap)_ddaf160.xlsx-Overlap_autosomes_Up_Down-Unnamed_34
Genes (171): ACOT11, ACSF2, ADARB1, ADCY9, AK4, ALDH1B1, ANKEF1, ANXA6, AP2M1, ARF3, ARHGEF17, ARID5B, ARMC9, ATP2A2, ATP6V0E2, AVPI1, AXL, BCAM, BIRC3, BLTP2, BOK, BTN3A1, BTN3A2, C1orf198, CALR, CARD10, CCDC80, CCN1, CDH18, CERS4, CLTCL1, CMBL, CRIM1, CSRP1, CYBRD1, DCTN1, DIRAS1, DOK4, DRAM1, DTNA, DUSP3, DYSF, EFEMP1, EGR1, ELOVL2, EPAS1, ERF, FHDC1, FNIP2, FOSL2, FYN, FZD2, GALNT2, GAREM2, GBE1, GDAP1, GET3, GNAI2, GNG12, GNPDA1, GNS, GPRC5C, GPSM1, GRB7, GRN, GSTM2, GTF2I, H6PD, HDAC11, HDAC9, HEG1, HPSE, HS1BP3, HSPB1, ICAM1, IER2, IFIH1, JDP2, JUNB, KCTD10, KIAA0930, KREMEN2, LAMP1, LBH, LFNG, LITAF, LRFN3, MAP2K3, MARCHF8, MCCC2, MFSD1, MINDY4, MMP15, MPP2, MR1, MRAS, MVP, MXRA7, MXRA8, MYD88, NAAA, NACC2, NAGPA, NDRG1, NDST1, NEK6, NINJ1, NMU, NUAK2, ORMDL3, OXSR1, PAK2, PALD1, PARD3B, PARVB, PDLIM2, PEBP1, PHACTR2, PIK3CD, PKIG, PKM, PKP2, PLEKHA2, PPM1H, PRKAR1B, PRR5, PRXL2A, PTGFRN, PYGL, QDPR, QPRT, RAB31, RARG, RITA1, SALL2, SCARB1, SCRN1, SDC4, SERINC5, SHB, SLC29A4, SLC35F3, SLC46A1, SLC7A8, SRF, STK38L, SUMF1, SYNPO, TIPARP, TMEM54, TNFAIP2, TOMM34, TRAM2, TRANK1, TSPAN15, TSPAN9, TSPO, TTYH2, TTYH3, VAC14, VANGL2, VDR, VSIR, VWA1, WNT5B, WWC2, ZFP36L2, ZMAT3, ZNF362, ZNF395, ZNF483

Column: additional_file_7_(study_overlap)_ddaf160.xlsx-Overlap_autosomes_Up_Down-Unnamed_35
Genes (198): ABCA10, ABCE1, ABLIM1, ADCY3, AFAP1L2, AGFG1, AKAP13, AKR1A1, ALDOC, ANP32B, ASPM, ATAD5, ATF4, ATP10D, ATP1A1, BCAT1, BMP2, BUB1B, C1orf115, CAMK4, CBX5, CCNA2, CCNB1, CCNB2, CCT5, CD22, CD28, CDC20, CDCA3, CDK1, CDK5R1, CDK6, CDKN3, CENPE, CENPF, CEP350, CKAP5, CKS2, CLEC17A, CLIC6, CNTLN, CNTNAP4, CREB5, CRYBG1, CSF2RB, CYP51A1, DDX21, DDX39A, DEK, DLGAP5, DMRT1, DNASE1L3, DOCK8, EDEM1, EIF2A, EIF3D, EIF4A1, EMID1, EOMES, EPRS1, ETS1, F13A1, FADS1, FAM111A, FANCI, FCRLA, FDPS, FEZ1, FMNL3, GABRA4, GFPT1, GOT2, HELLS, HMGA2, HMGB2, HMGCR, HMGCS1, HMMR, HNRNPA2B1, IARS1, ILF3, IMPDH2, IPO5, ITGA9, KIF11, KIF20A, KIF20B, KIF2C, KIF3B, KIF5B, KNL1, KPNA2, KPNB1, KSR1, LIMA1, LMNA, LMO3, LPGAT1, MCM6, MCM8, MEOX1, MEOX2, MKI67, MOB3A, MRPL3, MRPS27, MTHFD1, MYBL2, MYC, NASP, NCAPD2, NCAPD3, NDC1, NEMP1, NMT1, NOLC1, NPM1, NPNT, NSD2, NUDT16, NUDT21, PA2G4, PAICS, PALM2AKAP2, PANK3, PARVG, PASK, PEG10, PIEZO2, PLK1, POLD2, POU6F2, PPP1R15B, PRC1, PRDX1, PRKDC, PRR11, PSAT1, PSTPIP1, PTPRG, RACGAP1, RAD21, RAN, RASGRP1, RCC1, ROBO1, ROBO2, RPL22L1, RPL26, RPL6, RPS13, RPS24, RUBCNL, S100A4, SELENOI, SERPINB10, SETD5, SGO2, SH2B3, SH3RF3, SLC13A3, SLC16A7, SLC43A3, SLC8A1, SMC2, SMC4, SMC6, SNX5, SPAG5, SPCS3, SRGN, SRSF1, SSRP1, STAG3, STRBP, SULF1, SYNCRIP, SYNE1, SYNE3, SYPL1, SYTL2, TACC1, TCERG1, TCL1A, TENM3, TIAL1, TLR10, TMPO, TNFAIP8, TNFRSF10B, TOP2A, TOX2, TPX2, XCL1, YOD1, ZBTB38, ZC3H11A, ZNF318
